Gene lists read by software from the paper's tables and supplementary files (Rummagene). Names were converted to human gene symbols, whatever the organism studied; row order is not kept.

Genes (173): PDX1 FOXA2 FOXI1 NR6A1 ESX1 SOX1 DUX4 HNF1A HSFY1 EMX2 MIXL1 GSX2 ESRRB FOXP3 FOXC2 RFX4 RXRG BATF FOXH1 MEF2D TEF HMGA1 FOXA1 ISX GFI1B PAX7 JUN ZNF8 BARX1 DRGX FOXK1 ISL1 FOXB1 NR2F6 ARX HNF4A SOX10 GATA4 LHX6 FOXD1 MEIS1 HMX1 SOX5 NANOG PRDM6 ONECUT1 LHX4 ESRRG GATA5 ISL2 VAX1 PRRX2 VENTX JUND LMX1A DMRT1 GATA6 PRRX1 SOX7 SOX21 BPTF TBR1 FOSL2 TBP DLX3 MEOX2 MAFG TCF7 MYNN BARX2 RAX2 FOXD2 DBP GSX1 MEF2A ATF4 FLI1 FOXM1 DMBX1 SHOX FOXP2 EMX1 DDIT3 CUX2 DLX2 ZFP82 SOX11 HMX3 IRF7 RFX2 GBX2 FOXQ1 FOXF1 GFI1 BCL6 ALX1 LHX2 CPEB1 STAT4 IRX3 ALX3 STAT2 GBX1 FOXJ3 LEF1 FOSB MEIS2 SOX9 PBX2 CDC5L FOS IRF9 OLIG3 LHX9 VAX2 GATA3 BRCA1 LBX2 SOX13 PAX4 FOXA3 LHX3 TAL1 SHOX2 ESRRA PBX1 CDX2 GATA1 ZIM3 VSX1 PROP1 TEAD3 ETV6 MSX2 RFX3 HMX2 HBP1 DLX1 RAX FOSL1 CEBPZ MEOX1 HNF1B NR3C1 TEAD4 HSF1 ZFHX3 FOXO6 DLX5 DLX6 NR4A3 RUNX2 DLX4 SIX1 TBX4 NR1D1 MECOM MEF2C HMGA2 STAT3 FOXC1 JUNB NOTO PAX3 NR4A1 MSX1 ETV4 LMX1B SIX2 NOBOX FOXO4 NR3C2 STAT1
Column: HEM3-9-e70244-s001.xlsx-Enriched_motif-GATA2

Genes (135): ELK4 ETS2 ELF2 NFE2 ATF2 ZNF610 FLI1 BARHL2 MAFB PHOX2B MEIS2 ELF5 ZSCAN4 FOXP2 RORC POU3F1 TFAP4 POU5F1 FOSL2 FOS GABPA MEF2A ZNF85 FOSB LIN54 ETV4 SOX2 ASCL1 ETV7 ZNF708 JUND NKX3-2 BARX2 MSANTD3 POU5F1B BARHL1 RFX1 SOX15 RFX7 ZNF214 REL RFX5 ETV2 ZNF211 MYOD1 PTF1A DRGX ZNF317 STAT1 MNX1 ZBTB7A ELK3 NR5A1 PPARA ZNF652 RORB SOX4 JDP2 STAT2 TP63 NFIC ERF IKZF3 SPDEF NFIA MAFK HOXB13 FEV FOXJ2 ZNF675 MECOM MYOG ERG RXRA SPIB ZNF331 PRDM4 HOXA1 NRL ELK1 NR4A2 ZNF189 ELF3 ZKSCAN5 JUN NKX2-1 SPI1 RFX3 MEIS1 OSR2 MAFF ZNF257 SPZ1 ETV3 CEBPG ZNF454 NHLH1 POU2F2 ZIM3 POU3F3 POU3F2 JUNB MAFG FOXO1 FOXI1 RELA MEF2C ZFP14 LHX3 MAF BHLHE22 TP53 ETV6 TP73 ELF1 RFX2 ZNF418 SPIC NFAT5 ELF4 EHF ETV1 IRF1 BACH1 FOXD3 SOX8 NR1H4 POU2F1 ATF3 FOXD2 ETS1 ETV5 NR5A2 MYF5 IKZF1
Column: HEM3-9-e70244-s001.xlsx-ALDH1A1-E3-ARID3B

Genes (54): NKX3-2 NFE2 FLI1 FOSL1 FOXC2 PPARG NFAT5 TEAD3 DMRT1 STAT2 SRY STAT3 SOX18 TEAD4 BATF3 BNC2 FOS FOSL2 STAT1 STAT4 HOXB13 BATF MAFK LHX2 PAX3 BARX2 ATF3 JUNB NR3C2 ZIC3 RFX6 FOXC1 TEAD1 MNX1 LIN54 TEAD2 NR3C1 ETV2 FOXB1 JDP2 STAT5B FOSB JUN DRGX JUND STAT5A BACH1 ZNF675 STAT6 PROX1 PAX7 MZF1 MECOM ZSCAN31
Column: HEM3-9-e70244-s001.xlsx-ALDH1A2-E1-AR

Paper: PMC12560172
